Paper: PMC12063657
Gene lists read by software from the paper's tables and supplementary files (Rummagene). Names were converted to human gene symbols, whatever the organism studied; row order is not kept.

Column: sciadv.adr3173_sm.pdf-1-Gene
Genes (15): PLRG1, PBRM1, SPATS2L, EIF3D, DPYS, DDX54, VASP, RNPC3, RBM19, SF3B6, TRPV2, PTBP3, TIA1, CPSF1, CRYBG1

Column: sciadv.adr3173_sm.pdf-2-CXorf58
Genes (15): EMG1, NSA2, LBR, POLR1F, PKP3, TMED2, LARS1, LGALS7, FSAF1, TMOD3, CENPQ, NDUFS8, EHMT2, DDX41, SF3B4

Column: sciadv.adr3173_sm.pdf-3-MAK16
Genes (13): CBLL1, LRWD1, HMGA2, URB2, ZNF644, IHO1, CDCA7L, FAM120A, MRPS6, POLR1B, FABP5, EMC3, HNRNPC

Column: sciadv.adr3173_sm.pdf-4-ZBTB7A
Genes (14): MTX2, CPSF2, DNTTIP1, MRPL28, PCMT1, DDX55, ANXA1, LONP1, ZNF462, GOLGA2, ZNF668, SMNDC1, TMEM205, YTHDC1

Column: sciadv.adr3173_sm.pdf-5-RNF168
Genes (17): HELZ2, CDC42, CLK3, CDYL, POP7, TMCO1, SPCS3, MTPAP, BRD1, S100A7A, SFXN3, FUBP1, ZMAT5, PHF14, PPHLN1, SERPINB4, PNPLA6

Column: sciadv.adr3173_sm.pdf-6-POLRMT
Genes (16): ILK, SNRPD1, FLNC, ATXN10, ALDOA, MTCH2, OGFR, HMG20A, ING5, LAMB2, HIGD2A, LETM1, LDHA, RAI1, CSTF1, VPS72

Column: sciadv.adr3173_sm.pdf-7-S100A11
Genes (17): MRPL10, SPATS2, DPY19L1, TAGLN2, RO60, NUP160, OLA1, RECQL5, MICOS13, TMEM69, SETD2, CNIH4, RBM10, AIF1L, TMEM128, MRPS35, ZNF768

Column: sciadv.adr3173_sm.pdf-8-SND1
Genes (14): UBE2G2, TDRD3, FOSL1, ISG15, NDUFS7, DKK1, CKAP2L, MRPL53, MBD2, ELOVL5, POGZ, RAB11FIP5, ZNF740, TMED4

Column: sciadv.adr3173_sm.pdf-9-MRPL4
Genes (13): MRPL48, CHD2, DNAJC11, RCOR3, PIGT, IQSEC1, MRPS22, PLEKHA6, MCM10, AQR, CDCA2, SQOR, MCM6

Column: sciadv.adr3173_sm.pdf-10-KIF1A
Genes (7): COPB1, CAPG, AAAS, STX10, AFF4, XPO1, DHX8

Column: sciadv.adr3173_sm.pdf-11-Gene
Genes (16): MORF4L2, TMED5, LCT, MYL1, RAB8A, WIZ, RPS29, MGMT, ACTL6A, DNAJB4, SCOC, UQCR10, LSM4, PHC2, EMC2, POLR2I

Column: sciadv.adr3173_sm.pdf-12-PRDX3
Genes (12): RPS19BP1, CMC1, PTBP3, HMCES, PKP3, CWC25, HNRNPDL, DDX46, DLGAP4, CKS1B, SRSF10, PACSIN2

Column: sciadv.adr3173_sm.pdf-13-BET1L
Genes (16): SPTAN1, NAV1, ANKHD1, GADD45GIP1, SNAP29, CLNS1A, POP7, NUCLEOLIN, RBM26, GABARAP, PTPN11, FABP5, SAP30BP, COA3, ESF1, SACM1L

Column: sciadv.adr3173_sm.pdf-14-PCYT1A
Genes (14): HIGD2A, PDCD2, TP53BP1, HSPA4L, CTSL, PDZD11, SDF2L1, LSG1, CEBPZ, TOM1, POLR2C, TRMT10C, TIMM9, SARM1

Column: sciadv.adr3173_sm.pdf-15-STX10
Genes (14): DDHD1, SELENOM, HNRNPL, HADHB, RNF169, EPS8, SAMM50, CBX5, SMC3, HNRNPC, ZNF638, NDUFA13, NDE1, GTF2F1

Column: sciadv.adr3173_sm.pdf-16-PARP4
Genes (15): FKBP9, RNPS1, NDUFS8, LOX, RRAS2, VPS37A, KIF3B, MPI, MBD4, ATP6V0D1, CENPB, SF3B4, CASK, RBM6, ARFGAP3

Column: sciadv.adr3173_sm.pdf-17-SF3A2
Genes (15): NDUFA12, LACTB2, CCDC47, MCM7, KIF3A, SMARCD2, NAF1, SLC9A6, SLC7A1, CTNNBL1, PSMA6, TUFM, ANKRD13A, MCFD2, RABGEF1

Column: sciadv.adr3173_sm.pdf-18-PRPSAP1
Genes (8): MPHOSPH10, PTK2, SLC26A4, LTBR, APC, REXO4, HTRA1, COG3

Column: sciadv.adr3173_sm.pdf-21-RFX3
Genes (24): RUMY2, PALM2AKAP2, SOX5, CATSPER2, CIT, RAB3A, GNAZ, IFTAP, ARHGAP19, ABLIM2, NEURL1B, SLC4A7, ABCA3, ZNF177, SAPCD1, HVCN1, MTMR11, SLC25A20, RUMY4, DMC1, UBA7, SLC7A11, KCNK12, ACYP1

Column: sciadv.adr3173_sm.pdf-22-MAP2
Genes (28): EEF1AKMT1, AIMP1, COG6, CDK15, SERPINE1, SSPN, RIDA, SERTAD2, PRRT2, LMO3, RBM25, PLEKHA4, DNAJC22, RCSD1, CPT1B, KRCC1, HPCAL4, SPAG4, TSGA13, LIPG, MAP7, GMFG, DNAH5, CTF1, CNGA1, HOXC8, MSH5, ZC3H11B

Column: sciadv.adr3173_sm.pdf-23-NPM1P46
Genes (27): PSMB9, SEMA4F, ARNT, R3HDM2, TMEM143, PURB, AK4, MAP9, KIAA0408, GOLGA8O, NSRP1, DDAH1, ONECUT1, RASGRF1, AKAP19, AOC3, FANCD2, WDFY2, CEP290, CCNA1, MBD5, NMRK1, CREBL2, TNPO3, MCFD2, TCF4, HES7

Column: sciadv.adr3173_sm.pdf-24-SOGA3
Genes (26): GRAMD1C, IQCH, TMEM87A, GAS2L3, GSDMB, RIMS1, APOL1, ANKRD12, ANKRD20A1, PAIP2B, AKTIP, OLFML2B, CHAD, ZSWIM9, GOLGA8M, MRPL42, TTLL3, TESMIN, HOXB9, EFNA5, SLC4A4, NALCN, QKI, IL11, CEP57L1, SYBU

Column: sciadv.adr3173_sm.pdf-25-ANKRD34C-AS1
Genes (28): CSGALNACT2, IGIP, LMOD1, ANKRD36, L3HYPDH, PPP4R2, CCDC169-SOHLH2, ZMAT1, ANKRD36B, APOL3, NAPB, MSANTD4, PAN2, ZNF653, MKI67, AKAP12, PDE2A, PRPF40B, CBX5, ACVR2B, SCN2A, FANCD2OS, GRPR, NOXA1, ACVR1C, KIF16B, ALG14, PANK3

Column: sciadv.adr3173_sm.pdf-26-ARHGAP30
Genes (29): PRKG2, PRSS16, GABPB2, BTG3, KCNS3, TBC1D32, ABCC3, BHLHE40, NAV2, GSTZ1, TMEM106C, ASH1L, FILIP1, ZBTB20, RAI14, PER3, LMBRD2, IL12A, ACBD7, CEP55, GPC2, TMEM116, REEP2, AHCYL1, PDGFA, LYSMD1, TICAM2, SLC25A17, SESTD1

Column: sciadv.adr3173_sm.pdf-27-ALDH7A1P1
Genes (25): CCDC25, ZNF322, ASGR1, TET1, IRX5, ZNF880, RTN4R, TPPP, ALKBH8, LRRC58, SENP8, TMEM68, TTLL11, SPDYE5, CENPU, APH1B, MALL, EGLN3, DRC12, CACNB4, OSGIN1, ZBTB37, INSYN2B, TTC32, IGF2

Column: sciadv.adr3173_sm.pdf-28-KIAA1211
Genes (28): NIBAN1, POLR3G, CAB39L, EML2, GSAP, FADS1, ZNF460, ARRDC4, MICAL2, MPLKIP, PTBP3, ABCA4, ERBB3, ANKRD24, GOLGA8N, CLEC2D, BIRC3, RGPD2, CCDC24, SNX15, GPKOW, UVSSA, ACSM3, APOBEC3B, RASSF4, HMGB2, MGAT4A, MISFA

Column: sciadv.adr3173_sm.pdf-29-CMB9-55A18_1
Genes (31): KBTBD11, MYO9B, TTC9C, LCORL, ZGLP1, JPH1, LPO, RHBDF2, BICDL1, DDX39A, KIF20B, TRMT13, DEPDC4, NRK, IQGAP3, TMT1A, NUDT8, ARL4A, ATP5MC2, SNX27, TRIM63, PRRC2C, CNTRL, PRDM8, CIAO2B, MKS1, NEK1, ALDH1L1, ZCCHC7, EGR1, ZNF569

Column: sciadv.adr3173_sm.pdf-30-LRRCC1
Genes (30): TSPAN2, CATSPER1, SPRYD7, ZSCAN31, DOC2A, TFB1M, UBA6, CIPC, FANCI, GNAL, CEP97, PHF7, CCDC183, ANKRD18A, HJURP, WDR62, PKHD1, ARAP3, MYL12A, RASSF5, CCDC169, LRRIQ3, TOP2A, SYNPO2, ATG4C, ADAM10, SATB2, RNFT2, CAMKK1, DPY19L1

Column: sciadv.adr3173_sm.pdf-31-ZBTB41
Genes (24): F8, SRBD1, MIB1, PLXNA2, HYKK, PPP1R12A, VGLL3, PRKRA, ELMO3, NDNF, COQ3, MECOM, NLRP1, RBL1, BEND7, MICA, CPED1, TUBG1, ALDH1A3, CLIP4, GPR135, HCFC1R1, MLH1, STYX

Column: sciadv.adr3173_sm.pdf-32-RPS26P6
Genes (37): CREB3L1, PEG10, PCDHB13, CYB561D1, DHRS12, GRN, SLC35E4, HPS1, TMEM81, GPATCH3, KCNK1, ZKSCAN3, APOBEC3A, GOLPH3L, MANSC1, MMP25, TMEM71, BICRAL, C18orf54, ERO1B, PLXNA1, GRTP1, KIF27, HTRA1, IFRD1, SRGAP2, BMP8B, ECI1, CLDN1, TST, EGF, RPS6KA4, ZBTB7A, CYP27C1, MYC, ZMIZ2, NAPEPLD

Column: sciadv.adr3173_sm.pdf-33-AC069155_1
Genes (34): MED29, KLRC4-KLRK1, DAGLA, IL17D, GREB1, ACSS1, METRN, FOLR1, NRROS, LRRC57, HCLS1, CYB5R2, ZNF747, ULBP3, ZNF557, GLB1L, IER5L, CD24, AMIGO3, MPND, ESM1, DNAAF4, SYT17, C8orf48, PCDHB14, MYO18B, EIF3F, LRPAP1, TRMT61A, POMT2, ABCD1, ICMT, LPAR1, SLC38A7

Column: sciadv.adr3173_sm.pdf-34-PLA2R1
Genes (31): FRMPD3, DNASE2, CAPN5, NAGLU, ALPG, SYNGR1, ZACN, MBLAC1, NSMF, SH2B1, PCTP, GRIN3B, NEK11, FDXR, CDIPT, HECTD3, NICOL1, ZNF69, LATS2, NHSL3, AOX1, MILR1, UBP1, SYN2, ABCC5, ASIC1, SNAI2, FLVCR1, PGAP6, RIN2, POGLUT2

Column: sciadv.adr3173_sm.pdf-35-GBA
Genes (30): FBXL15, MXRA8, TCF25, DNAJC12, UTP14A, SYT12, CFAP73, CCDC69, F2RL2, NCDN, KLHDC8B, RAB15, PPP1R3B, CD276, TMEM164, TMEM198, YRDC, PELI2, ZNF564, IL6R, ARRDC3, SHISA2, MORN2, ZNF583, B3GNT3, PCDHB2, PLIN4, HYAL2, NOXO1, LTBP1

Column: sciadv.adr3173_sm.pdf-36-RP11-259N19_1
Genes (32): SAMD15, COL11A2, TSPAN14, CYLD, WNT3, NES, PTK7, KCNN4, PDE7B, NFE2L1, SPATA21, COL15A1, GALNT5, RFTN1, TGFBR2, TBKBP1, CCDC71L, ZC3H12A, SLC26A2, CHST11, RAB26, EFNA1, TIMP3, PLXDC2, POMGNT2, FAM13C, TECPR2, RNF40, TCN2, CTSB, ANG, SP140

Column: sciadv.adr3173_sm.pdf-37-ANKRD2
Genes (32): ST3GAL4, MT-ND6, PTGES, C2CD2, INSL4, ZNHIT2, ANO2, SLC9B2, CAPS, ACCS, ATG2A, PLA2G15, MT-CO2, CHRNA5, NANOS1, ATP13A1, ARHGAP39, CFAP119, ANKRD52, CARD6, ZBTB42, CDC42EP2, FRMD8, GLMP, B3GALNT1, SRD5A1, ITGA5, EMP1, BMF, IKBKE, TANC1, DUSP19

Column: sciadv.adr3173_sm.pdf-38-ZNF358
Genes (33): CHST2, TMEM127, PANX2, NCKAP5L, C5orf15, CDHR2, B4GALT5, DNER, NR4A3, B3GALT6, SLC38A12, CASP1, MOB3B, FAM43A, SDC4, CEMIP2, ZNF625, ZNF416, FAM222A, RAB31, SBK3, MT-ND1, KIF17, TLR4, IGSF10, UNC13A, GPNMB, APBA2, TNFSF9, ITGA3, BCL7A, ST14, TFF2

Column: sciadv.adr3173_sm.pdf-39-BDH2
Genes (30): S100A5, ADORA2A, OBSL1, QRICH2, COL27A1, TBC1D2B, TPST2, RGS19, OPN1SW, NCF2, ADAM19, PTX3, BICD2, MMP15, FLG, MCAM, RCOR2, KYNU, HELZ2, PRAG1, C1S, PDPK1, DYRK1B, MOCS3, TMT1B, F2RL3, TOR4A, OSBP2, GPRC5B, CHPF2

Column: sciadv.adr3173_sm.pdf-40-LRRC6
Genes (33): MESD, SCN1B, SPANXB1, SULF1, ADGRF5, SLC16A14, FAM3C, TNXB, ZW10, RNF145, JDP2, PIGQ, STX3, CASP7, COL17A1, CALHM2, MAP1A, CLDN22, LPCAT1, TRIOBP, MARVELD1, SPTBN5, LIMS2, CTSD, CEP295NL, OLFML3, TUFT1, DDIT4, C11orf91, IGFBP4, PTPRQ, CD164, B3GAT3

Column: sciadv.adr3173_sm.pdf-41-CTD-2562J17_6
Genes (36): CEMP1, RERG, ZNF738, TIMP4, DUSP23, ZNF442, CAPN8, ADGRG1, PBXIP1, SGK1, RARRES2, HABP4, CACFD1, IFT70A, RBM47, PRMT6, ST3GAL6, CD22, VSTM2L, ILDR2, CTXN1, TNC, TPM4, HMOX1, ZBTB47, HTT, SAMD4B, HSPA6, RIMBP3B, CDH11, FILIP1L, IL17RA, DCBLD1, OTUB2, TAS1R3, FBXO32

Column: sciadv.adr3173_sm.pdf-42-SNORD55
Genes (27): GDF15, ZNF132, C21orf58, CFAP184, PIK3C2B, PHYHIPL, SLAMF7, CITED2, PLCD3, KRT17, RIMBP3, B4GALT1, AQP3, PCDHGA1, CEBPA, SEMA7A, TIMP2, ACTG2, SACK1A, S1PR1, SERPINB7, TPD52L1, DENND2A, COL5A2, CYRIA, MMP14, PCDHGA11

Column: sciadv.adr3173_sm.pdf-43-ADAM1A
Genes (33): CGN, PCDHGB7, PCDHGB1, TMEM236, NID2, PBX1, KIAA1614, FZD8, ZFTA, B3GALT5, HS3ST1, DCBLD2, HYAL4, SLC2A3, ANGPTL4, SLC66A2, TMEM158, TGFB3, FSD1L, ADAMTS15, RPUSD1, PCDH20, CPA4, VASN, ELF3, CTTN, PRSS23, FAM187A, TACSTD2, DCLK1, PCDHGB2, RGS4, PHETA1

Column: sciadv.adr3173_sm.pdf-44-CTD-2124B8_2
Genes (35): OLR1, ABCA1, ZBTB7C, FOXP4, PCDHGA12, KLRC2, DHRS2, DYDC2, SNX2, OGFR, PCDHGB6, NUPR1, S100P, CCRL2, CMTM3, DAPK1, PGM5, MKNK2, COL6A3, ADAMTS1, PCDHGA6, NATD1, CHST3, PDZK1, NRG2, PCDHGA5, ANGPTL2, TGM2, FAM78A, PCDHGB3, RAB17, FOXD4, MMP3, PCDHGA10, PSKH1

Column: sciadv.adr3173_sm.pdf-45-H19
Genes (36): PCDHGC3, ADGRF1, PCDHGA4, ITIH3, PCDHGC4, ADAMTS12, CLIC5, PLCB4, FYB1, PCDHGA7, PCDHGB5, PAK6, PIEZO2, COL3A1, TNFSF18, GPRC5C, CHST14, SPDEF, EEIG1, PCDHGA2, PCDHGA9, MUC5B, CSF1, CEMIP, SLPI, PCDHGB4, TNNC1, C9orf152, STC1, PCDHGA3, ISM1, PCDHGC5, TRIM54, ATOH8, PCDHGA8, RELN

Column: sciadv.adr3173_sm.pdf-46-RP13-143G15_4
Genes (12): FABP4, PSG5, MMP1, PSG4, SLITRK6, LAD1, AK5, HSPB8, TNNT2, KRT4, C11orf86, TNFSF15
